Paper: PMC9778309
Source: Rummagene, which extracts columns of genes from supplementary tables. Genes are given as human symbols even where the study used another organism, and not in the table's order.

Column: genes-13-02253.pdf-4-Unnamed_0
Genes (5): MSTN, TYR, MYH7B, ACTB, MYOD1
